Paper: PMC11294441
Source: Rummagene, which extracts columns of genes from supplementary tables. Genes are given as human symbols even where the study used another organism, and not in the table's order.

Column: 43440_2024_600_MOESM13_ESM.docx-0-T_stage
Genes (7): BLK, FGR, FYN, HCK, LCK, LYN, SRC
